Source: Rummagene, which extracts columns of genes from supplementary tables. Genes are given as human symbols even where the study used another organism, and not in the table's order.

Genes (11): CXCL8 IL10 IL11 IL1A IL2 IL3 IL4 IL5 IL6 IL7 IL9
Column: pcbi.1004685.s004.docx-0-Cell; pcbi.1004685.s002.docx-0-name
Caption: Experimental data were fitted to a Hill equation as described in S1 Text and **S3 Table**  Fitting parameters and correlation coefficient r.(DOCX)  Click here for additional data file

Paper: PMC4734778
